Gene lists read by software from the paper's tables and supplementary files (Rummagene). Names were converted to human gene symbols, whatever the organism studied; row order is not kept.

Genes (906): AARS1, ABAT, ABCA3, ABCB7, ABCE1, ABHD10, ABHD11, ABHD12, ABHD16A, ABI3BP, ACACA, ACADS, ACLY, ACO2, ACOT9, ACSL3, ACTL6A, ACTN4, ACTR1B, ADCY8, ADIPOQ, ADIRF, AGK, AGMAT, AGPS, AGR2, AGR3, AHCY, AHCYL1, AHNAK, AHNAK2, AHSA1, AIFM1, AIMP2, AK3, AK4, AKAP12, AKR1B1, ALDH18A1, ALDH1A1, ALDH7A1, ALDOA, ALG2, ANK1, ANKRD20A1, ANKS1B, ANP32E, ANPEP, ANXA4, ANXA7, AP1B1, AP1G1, AP1M1, AP3D1, AP5Z1, APEX1, API5, APMAP, APOD, APOL2, ARF1, ARF4, ARFGAP1, ARL3, ARL8B, ARMCX3, ARPC1B, ASCC2, ASPN, ATAD3A, ATL3, ATP1A1, ATP1B3, ATP2A1, ATP2A2, ATP2C1, ATP5F1A, ATP6V0A1, AVEN, AZGP1, BABAM2, BAG6, BCAN, BCAP31, BCS1L, BGN, BID, BOP1, BRIX1, C5, CA1, CA2, CACYBP, CALR, CAND1, CANX, CAP1, CAPZA1, CARS1, CASP14, CAST, CAVIN1, CAVIN2, CCDC85A, CCT2, CCT3, CCT4, CCT5, CCT6A, CCT6B, CCT7, CCT8, CD14, CD276, CD34, CDIPT, CDK1, CDKL2, CEACAM1, CEP250, CETN2, CHD4, CHDH, CHI3L1, CIAO2A, CIRBP, CKAP4, CKAP5, CKMT1B, CLCN2, CLEC3B, CLIC1, CLPTM1L, CMA1, CMPK1, CNOT1, CNPY4, COG4, COG6, COL14A1, COL16A1, COL4A3, COL4A4, COL5A1, COL6A6, COLGALT1, COMT, COPB2, COPE, CORO1A, COTL1, COX4I1, COX7A2, CPA3, CPNE5, CPOX, CPXM1, CRABP1, CRABP2, CRTAP, CRYBG3, CRYZ, CS, CSE1L, CSNK2A1, CSTB, CTNNA1, CTNNB1, CTNND1, CTPS1, CUL2, CUL5, CYFIP1, CYP27A1, CYP3A43, DARS1, DARS2, DCN, DCXR, DDOST, DDX18, DDX21, DDX39A, DDX39B, DDX3X, DDX46, DDX47, DDX5, DDX6, DECR1, DGKD, DHCR24, DHRS7, DHX36, DHX9, DIAPH1, DKC1, DLAT, DMTN, DNAH14, DNAJA2, DNAJA3, DNAJB11, DNAJC11, DNAJC13, DNAJC2, DNAJC3, DNAJC7, DNHD1, DNM1L, DNM2, DOCK11, DOCK2, DPP3, DPP6, DPT, DSC2, DSP, DYNC1H1, DYNC1I2, DYNC1LI2, DYNLL1, ECPAS, EDC4, EEA1, EEF1A1, EEF1G, EEF2, EFHD1, EFTUD2, EHD1, EHD2, EIF2A, EIF2AK2, EIF2B1, EIF2B3, EIF2S1, EIF3A, EIF3B, EIF3C, EIF3E, EIF3F, EIF3K, EIF3L, EIF4A1, EIF4A3, EIF5, EMC1, EMC2, ENKD1, ENO1, EPB41, EPB41L2, EPHB1, EPRS1, ERAP1, ERBB2, ERBIN, ERMP1, ERO1A, ESRP1, ESYT1, ESYT2, ETFDH, EWSR1, EXOC4, FABP4, FABP7, FAHD1, FAM120A, FAM53A, FARSA, FARSB, FASN, FASTK, FBP1, FBXO24, FERMT3, FGB, FHL1, FKBP10, FKBP15, FKBP4, FKBP5, FLAD1, FNBP1L, FNDC3B, FRMPD1, FSCN1, FTH1, FTL, FXR1, G6PD, GANAB, GAPDH, GARIN4, GART, GATD1, GBA1, GBA2, GBP1, GCN1, GDI1, GDI2, GFAP, GFM2, GFPT1, GGH, GHITM, GIPC1, GLI1, GLRX3, GLS, GLUD1, GMPPA, GMPS, GOLT1B, GOSR1, GPD2, GPI, GRB2, GRB7, GRHPR, GSPT1, GSTK1, GSTM1, GSTM2, GSTM3, GTPBP3, HACD3, HACL2, HADHA, HBA1, HBB, HBD, HBG1, HBS1L, HDAC2, HDHD5, HEATR1, HIC2, HK1, HK2, HK3, HLA-A, HLA-B, HLA-C, HLA-DQA1, HM13, HMGB3, HMGCS1, HMGN1, HMOX2, HNRNPA1, HNRNPA2B1, HNRNPA3, HNRNPF, HNRNPL, HNRNPM, HNRNPU, HOXA4, HOXB4, HPX, HSD17B10, HSD17B12, HSFX2, HSP90AA1, HSP90AB1, HSP90B1, HSPA4, HSPA5, HSPA8, HSPA9, HSPB6, HSPD1, HSPH1, HUWE1, HYI, HYOU1, IARS1, IARS2, ICAM1, ICAM2, ICE2, IFIT1, IFIT3, IGF2BP2, IL4I1, ILF2, ILF3, IMMT, INAVA, INF2, INPP4B, IP6K1, IPO5, IPO7, IREB2, IRF3, ISG15, ITGA7, ITGAM, JAGN1, JUP, KARS1, KIF26B, KIF5B, KPNA3, KPNA4, KRT1, KRT10, KRT16, KRT2, KRT6A, KRT6B, KRT8, LAMB2, LAMC1, LDHA, LDHB, LMAN1, LMAN2, LMNA, LMNB2, LRG1, LRPPRC, LRRC59, LSM8, LSR, LSS, LTBP3, LUM, LYN, MAGOHB, MAP1B, MAP1S, MAP2K2, MAP2K3, MAP4, MAPT, MCCC2, MCM2, MCM3, MCM4, MCM5, MCM6, MCM7, MCTS1, ME2, MED14, METTL13, MFAP4, MGST1, MGST3, MICAL1, MIER3, MMP9, MMS19, MOGS, MORC4, MPHOSPH10, MPO, MRPL4, MRPL44, MRPL46, MSH2, MSH6, MSI2, MSN, MT-CO2, MTA2, MTHFD1, MTHFD1L, MTHFD2, MTM1, MX1, MXRA8, MYBBP1A, MYCT1, MYH11, MYL6, MYL9, MYO18A, MYO1E, MYO1F, MYO9A, MYO9B, NAA15, NAA25, NAA50, NAGK, NAMPT, NANOS3, NAPA, NAPRT, NARS1, NASP, NAT1, NAT10, NBR1, NCBP1, NCEH1, NCF2, NCLN, NCOA1, NDRG1, NDRG2, NDUFA13, NDUFA5, NDUFV2, NEK4, NELFCD, NEMF, NHERF1, NHERF2, NIBAN2, NID1, NIPSNAP1, NISCH, NLRP7, NMT1, NNMT, NOMO1, NOP56, NQO2, NR2E3, NRDC, NSUN2, NUDC, NUDT21, NUFIP1, NUP155, NUP160, NUP205, NUP54, NUP85, NUP88, OAS3, OAT, OGN, OGT, OLFML1, OR51F2, ORM1, ORM2, OXCT1, P4HA1, P4HA2, PA2G4, PABPC4, PADI2, PAICS, PALM, PAPSS1, PAPSS2, PARK7, PARP1, PARP9, PBXIP1, PCBP1, PCMT1, PCYT1A, PDCD6, PDIA3, PDIA4, PDIA6, PDLIM1, PDPR, PDS5B, PELP1, PFKL, PFKP, PGAM1, PGAM4, PGAM5, PGD, PGK1, PGM1, PGM3, PGM5, PHB1, PHB2, PHGDH, PHYHD1, PI16, PIGN, PIP, PITRM1, PKM, PLAA, PLEK, PLIN4, PLOD1, PLOD3, PLS1, PML, PMPCA, PMVK, POLA1, POLR2A, PON2, POR, PPA1, PPIL1, PPM1G, PPME1, PPP1CA, PPP1R13L, PPP6R3, PRDX2, PREP, PRKACA, PRKRA, PRMT1, PRMT5, PRPF19, PRPF3, PRPF4, PRPF40A, PRPF8, PRPS1, PRPSAP1, PRPSAP2, PRRC1, PRSS56, PSAT1, PSMB5, PSMB8, PSMB9, PSMC1, PSMC2, PSMC5, PSMD11, PSMD12, PSMD13, PSMD2, PSMD3, PSMD6, PTK7, PTX3, PUF60, PUM3, PUS1, PUS7, PXDN, PYCR2, QPRT, QRSL1, RAB11A, RAB13, RAB14, RAB18, RAB1A, RAB2A, RAB6A, RAC2, RACK1, RAE1, RAI1, RALGPS2, RALY, RAN, RANBP17, RARS1, RBBP7, RBM25, RBM8A, RBP4, RCN3, RDH11, RDX, RECQL, RFTN1, RHBDF2, RHOG, RIC8A, RIGI, RNPEP, RPIA, RPL13, RPL17, RPL18A, RPL27A, RPL32, RPL4, RPN1, RPN2, RPS15A, RPS16, RPS19, RPS21, RPS24, RPS27L, RPS3, RPS4X, RPS8, RPSA, RRP12, RSBN1L, RTCA, RTCB, RUVBL1, S100A11, S100A14, S100A7, S100A9, SACM1L, SAE1, SAFB, SAR1A, SARS2, SBDS, SCAMP3, SCAND1, SEC24B, SEC24C, SEC61A1, SEC61B, SEC63, SERPINB9, SF3A1, SF3B1, SF3B3, SGPL1, SH3BGRL, SHMT2, SIRT6, SKIC8, SKIL, SLC12A7, SLC25A1, SLC25A11, SLC25A13, SLC25A3, SLC25A4, SLC28A1, SLC2A1, SLC33A1, SLC3A2, SLC4A1, SLIRP, SMC3, SMO, SNCA, SNCG, SND1, SNRNP200, SNRPA, SNRPB, SNRPF, SOAT1, SOD3, SORBS1, SPTA1, SPTB, SPTBN5, SPTLC1, SQOR, SRP14, SRP19, SRP54, SRPRA, SRPRB, SRRM2, SRRT, SRSF4, SSB, SSR3, SSR4, STAG2, STARD10, STAT1, STAT2, STAT3, STAT6, STK4, STOML2, STT3A, STT3B, STXBP3, STYX, SUGT1, SUPT16H, SUPT5H, SYNCRIP, SYNM, SYNPO2, TAGLN2, TALDO1, TAP1, TAP2, TARS1, TBC1D19, TBC1D32, TBCB, TCIRG1, TCP1, TECR, TEP1, TF, TFG, TFRC, TGM2, THBS1, THRAP3, TICAM1, TIMM50, TM9SF2, TMC8, TMCO1, TMED2, TMEM165, TMEM205, TMEM237, TMEM43, TMX3, TNFRSF10A, TNS1, TNS3, TNXB, TOGARAM1, TOMM40, TOMM70, TOR1AIP1, TOR1AIP2, TPM1, TPM2, TPP2, TPSAB1, TRA2A, TRAK2, TRAP1, TRAPPC8, TRIM25, TRIM28, TRIM29, TRIP13, TRPM5, TSN, TSPOAP1, TSR1, TTI2, TUBA1A, TUBA1B, TUBB, TUBB2A, TUFM, TXNL1, TYMP, U2AF2, UBA1, UBA2, UBE2C, UBE2L3, UBE2V1, UBE4A, UBR4, UEVLD, UFL1, UGGT1, UGP2, UNC45A, UPF1, UQCRB, USHBP1, USO1, USP14, USP39, USP9X, VAMP8, VAPB, VASP, VDAC1, VDAC2, VDAC3, VIM, VPS26A, VPS35, WARS1, WDFY1, WDR18, WSCD1, XAB2, XPNPEP1, XPO1, XPO7, XPOT, XRCC5, YAP1, YARS1, YARS2, YBX1, YWHAB, YWHAH, YWHAQ, YWHAZ, ZBTB33, ZNF207, ZNF358, ZNF394, ZNF462, ZNF530, ZNF544, ZNF572, ZNF609, ZNF648
Column: 13073_2018_602_MOESM6_ESM.xlsx-tumor_group_anova_sig-Unnamed_9
Caption: the “Methods” section. The approach generated large-scale proteome data and quantified 7141 proteins in **6**  Tables S4. Most differentially expressed proteins between LumA, HER2-positive, and TN/basal-like breast cancer subtypes. (XLSX 195 kb)

Genes (277): AARS1, ACADVL, ACTR2, ADAR, ADH1B, ADIPOQ, ADIRF, ADSL, AHNAK, AKAP12, ANKRD20A1, ANP32E, APOD, ARPC1B, ARPC2, ARPC5, ARRDC3, ATP2A1, ATP2A2, ATP6V1A, AZGP1, BCAP31, BOP1, CACYBP, CALM1, CANX, CAP1, CAPZB, CAVIN1, CAVIN2, CCT2, CCT3, CCT4, CCT5, CCT6A, CCT7, CCT8, CD34, CHD4, CHORDC1, CKAP4, CKMT1B, CLTC, COL16A1, COL6A6, COPB2, CORO1A, CPA3, CSE1L, CTPS1, CYB5A, DCN, DDAH1, DDOST, DDX18, DDX21, DDX5, DDX6, DHX9, DIAPH1, DNAH14, DNAJB11, DNAJC7, DPP9, EDF1, EEF1A1, EEF1G, EEF2, EHD1, EHD2, EIF2AK2, EIF2S1, EIF3B, EIF3E, EIF3L, EIF5B, EMC1, EPRS1, ESAM, FABP4, FBLN5, FEN1, FERMT3, FHL1, FMNL1, FNBP1, GANAB, GAPDH, GART, GBA1, GBP1, GDI2, GGH, GLS, GPNMB, H2BC1, HBB, HBD, HK3, HLA-A, HLA-DRA, HLA-DRB1, HM13, HMGA1, HNRNPA1, HNRNPA1L2, HNRNPA2B1, HNRNPA3, HOXA4, HPN, HPX, HSP90AB1, HSP90B1, HSPA8, HSPB6, HSPH1, HTATIP2, HYI, HYOU1, IARS1, IFI30, IL4I1, ITGAM, ITGB2, JPT1, KARS1, KCNH2, KPNA2, LAMB2, LAMC1, LCP1, LDHA, LDHB, LMAN1, LTF, LUM, MCM2, MCM3, MCM4, MCM5, MCM6, MCM7, ME2, MICAL1, MOGS, MTA2, MYBBP1A, MYCT1, MYO1F, MYO9B, MZB1, NAGK, NAT10, NDRG1, NID1, NSUN2, NT5C3A, NUP205, OAT, OGN, OPA1, OR8D2, ORM1, P4HA1, PABPC4, PARP1, PCNA, PDIA4, PDIA5, PDIA6, PFKL, PFKP, PGK1, PHB2, PKM, PLIN4, POR, PPL, PPP6R3, PRDM8, PRKAR2B, PRKCD, PRPS1, PRPSAP2, PSMA1, PSMA6, PSMB1, PSMB8, PSMC2, PSMD11, PSMD3, PSMD6, PSME2, PTPN11, PTPN6, PTPRC, PTX3, PXDN, QRSL1, RAB14, RAB1A, RACK1, RAN, RARS1, RBM8A, RPL10A, RPL13, RPN1, RPN2, RPS15, RPS15A, RPS19, RPS3, RPSA, RTCB, S100A11, S100A14, S100A9, SAMHD1, SCAMP3, SCAND1, SCIN, SDF2L1, SEC23B, SEC63, SELENBP1, SELENOM, SERPINB9, SF3B1, SGPL1, SHMT2, SKIL, SLC28A1, SLC3A2, SLC6A11, SNCA, SNCG, SND1, SNRNP40, SORBS1, SPCS2, SRPRB, STAT1, STAT2, STAT3, STIP1, STRAP, STT3A, SUGT1, SUPT5H, SYNM, TAP1, TARS1, TEP1, TF, TFRC, TLN2, TMCO1, TOR1AIP1, TPM1, TPM2, TRAK2, TRAPPC8, TRIM25, UBE2L3, UGGT1, USHBP1, USO1, USP9X, VDAC2, VPS26A, WARS1, WNT3A, YARS1, YBX1, YBX3, YWHAH
Column: 13073_2018_602_MOESM9_ESM.xlsx-table-Unnamed_7
Caption: globally higher in tumors (rho = 0.31) than in adjacent non-cancerous tissues (rho = 0.1**9**)  Tables S7. Proteins (n = 285) whose abundance in breast tumors correlated with tumor grade. (XLSX 64 kb)

Genes (1369): A1BG, AARS1, ABCD3, ABCE1, ABHD11, ABI3BP, ABLIM1, ACAA1, ACACA, ACADS, ACADVL, ACBD3, ACLY, ACO2, ACOT9, ACSL3, ACTA2, ACTB, ACTBL2, ACTL6A, ACTN1, ACTN4, ACTR1A, ACTR2, ACTR3, ACTR3B, ADAR, ADH1A, ADH1B, ADH5, ADIPOQ, ADIRF, AEBP1, AGK, AGL, AGMAT, AHCY, AHCYL1, AHNAK, AHNAK2, AHSA1, AHSG, AIFM1, AIMP2, AK1, AK2, AK3, AKAP1, AKAP12, AKR1A1, AKR1B1, AKR1C1, ALB, ALDH16A1, ALDH18A1, ALDH1A1, ALDH1B1, ALDH1L1, ALDH7A1, ALDH9A1, ALDOA, ANP32B, ANP32E, ANPEP, ANXA11, ANXA2, ANXA4, ANXA6, ANXA7, AOC3, AP1B1, AP1G1, AP1M1, AP2A1, AP2A2, AP2B1, AP2M1, AP3B1, AP3D1, APBA1, APCS, APEX1, API5, APMAP, APOA1, APOA2, APOB, APOBR, APOD, APOH, APRT, ARCN1, ARF1, ARF4, ARF5, ARFGAP1, ARG2, ARHGAP1, ARHGDIA, ARHGDIB, ARL1, ARL6IP5, ARPC1B, ARPC2, ARPC3, ARPC4, ARPC5, ASAH1, ASCC2, ASL, ASPRV1, ATAD1, ATAD3A, ATIC, ATL3, ATP1A1, ATP1B3, ATP2A1, ATP2A2, ATP5F1A, ATP5PB, ATP5PD, ATP5PO, ATP6V0A1, ATP6V1A, ATP6V1B2, ATP6V1E1, ATP6V1H, ATP7B, ATXN2L, AZGP1, BAG3, BAG6, BASP1, BAX, BCAP31, BCKDK, BCOR, BID, BIN1, BLVRA, BMP8A, BMS1, BOD1L1, BOP1, BRD7, BUB3, BZW1, C1QC, C1QL2, C2, C3, C4A, C4BPA, C5, C8B, C9, CA1, CACYBP, CALB2, CALM1, CALR, CAND1, CANX, CAP1, CAPG, CAPN1, CAPN2, CAPNS1, CAPRIN1, CAPZA1, CAPZA2, CAPZB, CARS1, CARS2, CASK, CAST, CAV1, CAVIN1, CAVIN2, CAVIN3, CBR1, CCAR2, CCDC47, CCDC50, CCDC83, CCT2, CCT3, CCT4, CCT5, CCT6A, CCT7, CCT8, CD14, CD34, CD36, CD74, CDC42, CDH5, CDK1, CES1, CETN2, CFH, CFL1, CGN, CHD4, CILP, CIRBP, CISD1, CISD2, CKAP4, CKB, CKMT1B, CLCN2, CLEC3B, CLIC1, CLIC4, CLTA, CLTB, CLTC, CLUH, CMA1, CMAS, CNDP2, CNN2, CNN3, CNOT12, CNPY2, CNTRL, COBLL1, COL12A1, COL15A1, COL18A1, COL1A1, COL1A2, COL22A1, COL3A1, COL4A1, COL4A2, COL4A4, COL4A6, COL5A2, COL5A3, COL6A1, COL6A2, COLGALT1, COPA, COPB1, COPB2, COPE, COPG1, COPG2, COPS2, COPS4, COPZ1, CORO1A, CORO1C, CORO7, COTL1, COX4I1, COX5A, COX5B, CPA3, CPNE1, CPNE3, CPSF7, CPT1A, CRABP2, CRK, CRTAP, CRYAB, CRYZ, CS, CSE1L, CSNK2A1, CSTB, CTBP1, CTNNA1, CTNNB1, CTPS1, CTSC, CTSD, CTTN, CUL2, CUL3, CYB5A, CYB5R1, CYB5R3, CYFIP1, DAB2, DAG1, DAP3, DARS1, DARS2, DAZAP1, DBNL, DCHS1, DCN, DCPS, DCTN1, DCTN2, DCTPP1, DCXR, DDAH2, DDB1, DDOST, DDX1, DDX17, DDX18, DDX19A, DDX21, DDX39A, DDX39B, DDX3X, DDX42, DDX5, DDX6, DECR1, DEF6, DEK, DERL1, DES, DHRS7, DHX15, DHX29, DHX58, DHX9, DIABLO, DIAPH1, DKC1, DLAT, DMTN, DNAJA1, DNAJA2, DNAJB11, DNAJC13, DNAJC3, DNAJC7, DNM1L, DNM2, DNPEP, DOCK11, DOCK2, DOCK7, DPP3, DPT, DPYSL3, DSC2, DSP, DTX3L, DYNC1H1, DYNC1I2, DYNC1LI1, ECM1, ECPAS, EEA1, EEF1A1, EEF1G, EEF2, EFTUD2, EHD1, EHD2, EHD4, EIF2AK2, EIF2B2, EIF2S1, EIF3A, EIF3B, EIF3C, EIF3D, EIF3E, EIF3F, EIF3I, EIF3L, EIF3M, EIF4A1, EIF4A2, EIF4A3, EIF4G1, EIF4G2, EIF5B, ELAVL1, EMC1, EMD, EML4, ENAH, ENO1, EPB41, EPB41L2, EPDR1, EPPK1, EPRS1, ERAP1, ERGIC1, ERH, ERO1A, ESD, ESRP1, ESYT1, ESYT2, ETF1, ETHE1, EWSR1, EXOSC10, EZR, F13A1, F13B, FABP4, FABP7, FABP9, FAF2, FAM107B, FAM120A, FAM120B, FAM162A, FAM3C, FAM53A, FANCM, FARSA, FARSB, FASTK, FBLN1, FBLN2, FBP1, FBXL6, FDPS, FEN1, FERMT3, FGB, FHL1, FKBP10, FKBP15, FKBP3, FKBP4, FKBP5, FLAD1, FLII, FLNA, FLNB, FMNL1, FN1, FNDC3B, FRMPD1, FSCN1, FTL, FUBP3, FUCA1, FXR1, G3BP1, G3BP2, G6PD, GAA, GALE, GALK1, GANAB, GAPDH, GART, GATD3, GBA1, GBF1, GBP1, GC, GCN1, GCSH, GDI1, GDI2, GFPT1, GFUS, GGCT, GGH, GGT5, GIMAP4, GLB1, GLG1, GLS, GLUD1, GMDS, GMPS, GNA11, GNA13, GNAI1, GNAI2, GNAS, GOLGA3, GOLGB1, GOLT1B, GORASP2, GOT1, GPD1, GPD2, GPI, GRHPR, GSPT1, GSPT2, GSTK1, GSTP1, GTF2I, GTPBP4, GYPA, H1-5, H2AC1, H2AC18, H2AZ2, H2BC3, H3-4, H3C1, H4C9, HACD3, HACL2, HADHA, HADHB, HARS1, HBA1, HBB, HBD, HBG1, HCFC1, HDAC1, HDAC2, HDHD5, HDLBP, HEATR1, HEBP1, HEBP2, HECTD3, HEXA, HIBCH, HINT2, HK1, HK2, HK3, HLA-A, HLA-B, HLA-DRA, HLA-DRB1, HM13, HMGB2, HMMR, HMOX2, HNMT, HNRNPA1, HNRNPA1L2, HNRNPA2B1, HNRNPA3, HNRNPC, HNRNPF, HNRNPH1, HNRNPK, HNRNPL, HNRNPM, HNRNPR, HNRNPU, HNRNPUL1, HNRNPUL2, HOXA4, HOXB4, HP, HP1BP3, HPR, HPRT1, HPX, HRG, HSBP1, HSD17B10, HSD17B11, HSD17B12, HSD17B4, HSFX2, HSP90AA1, HSP90AB1, HSP90B1, HSPA1A, HSPA1L, HSPA4, HSPA5, HSPA6, HSPA8, HSPB1, HSPB6, HSPD1, HSPH1, HTATIP2, HUWE1, HYI, HYOU1, IARS1, IARS2, ICAM1, IDH2, IFI16, IFI30, IFIT1, IFIT3, IGF2R, IGFALS, IGLL5, IL4I1, ILF2, ILF3, IMMT, IMPDH1, IMPDH2, INA, INF2, IPO5, IPO7, IPO9, IQGAP1, IQGAP2, IRF2BP2, ISG15, ISOC1, ISOC2, ITGA5, ITGA7, ITGAM, ITGAV, ITGB2, ITIH1, ITIH2, JUP, KARS1, KATNA1, KCTD12, KDM1A, KHDRBS1, KHSRP, KIF5B, KLC1, KNG1, KPNA1, KPNA2, KPNA4, KPNB1, KRT1, KRT10, KRT15, KRT16, KRT18, KRT19, KRT6A, KRT7, KRT9, LACTB, LAMA4, LAMB1, LAMB2, LAMC1, LAP3, LARS1, LBP, LBR, LCP1, LDHA, LDHB, LEMD2, LETM1, LIPE, LMAN1, LMAN2, LMNA, LMNB1, LMNB2, LONP1, LRG1, LRPPRC, LRRC59, LSM8, LTA4H, LTF, LUC7L2, LUC7L3, LUM, LYPLA1, LYPLA2, LYVE1, MACROH2A1, MACROH2A2, MAN2A1, MAN2B1, MAP1B, MAP1S, MAP2K1, MAP4, MAPK1, MAPK14, MAPRE1, MAPT, MAT2A, MATR3, MBIP, MCAM, MCCC2, MCM2, MCM3, MCM4, MCM5, MCM6, MCM7, MCTS1, MDH2, MDN1, ME2, MFAP4, MFGE8, MGLL, MICAL1, MIF, MLEC, MMS19, MNDA, MOGS, MSN, MT-CO2, MTA2, MTAP, MTCH2, MTDH, MTHFD1, MTMR7, MVP, MX1, MXRA5, MXRA8, MYBBP1A, MYCT1, MYH11, MYL1, MYL12A, MYL6, MYL9, MYO18A, MYO1B, MYO1D, MYO1E, MYO1F, MYO6, MYO9A, MYO9B, MYOF, NAA15, NACA, NAE1, NAGK, NAMPT, NANOS3, NANS, NAPA, NAPRT, NARS1, NASP, NAT10, NCBP1, NDRG1, NDUFA9, NDUFB11, NDUFS1, NDUFS2, NDUFV2, NEMF, NENF, NEO1, NES, NEXN, NFKB1, NFU1, NHERF2, NIBAN2, NID1, NID2, NIPSNAP1, NLN, NLRC5, NLRP7, NME1, NME2, NMT1, NNMT, NNT, NOLC1, NOMO1, NONO, NOP56, NOP58, NOTCH3, NPEPPS, NPLOC4, NPR1, NQO1, NQO2, NRDC, NSF, NSFL1C, NSUN2, NUCB1, NUCLEOLIN, NUDT21, NUP133, NUP155, NUP160, NUP205, NUP210, NUP85, NUP93, OAS2, OAS3, OAT, OGDH, OGN, OGT, OLA1, OPA1, OR51F2, ORM1, ORM2, OSBP, OTUB1, P3H1, P4HA1, P4HA2, PA2G4, PABPC1, PABPC4, PADI2, PAICS, PAK2, PALLD, PALM, PALM2AKAP2, PALMD, PAPSS1, PAPSS2, PARK7, PARP1, PARP14, PARP9, PCBP1, PCBP2, PCK2, PCMT1, PCNA, PDCD11, PDCD6, PDCD6IP, PDE4DIP, PDIA4, PDIA5, PDIA6, PDLIM1, PDLIM5, PDPR, PDS5A, PDXDC1, PEA15, PEBP1, PEX19, PFKL, PFKP, PFN1, PGAM1, PGD, PGK1, PGM1, PGM2, PGM3, PHB1, PHB2, PHGDH, PHLDB1, PI16, PID1, PIP, PITPNA, PITPNB, PITRM1, PKM, PLAA, PLCB3, PLD3, PLIN1, PLIN2, PLIN4, PLOD1, PLOD3, PLS1, PLS3, PLXNA1, PLXNB2, PML, PMPCA, PNN, PNP, PNPT1, POLR2A, POR, POSTN, PPA1, PPA2, PPIA, PPIB, PPL, PPM1G, PPME1, PPP1CA, PPP1R1B, PPP2R1A, PPP3CA, PPP6R3, PPT1, PRDX1, PRDX3, PRDX4, PRDX5, PRELP, PREP, PRKAR2B, PRKCD, PRKDC, PRMT1, PRMT5, PRPF19, PRPF3, PRPF31, PRPF40A, PRPF8, PRPH, PRPS1, PRPSAP2, PRSS1, PRUNE1, PSMA1, PSMA2, PSMA3, PSMA7, PSMA8, PSMB1, PSMB10, PSMB2, PSMB3, PSMB4, PSMB5, PSMB6, PSMB8, PSMB9, PSMC1, PSMC2, PSMC5, PSMC6, PSMD1, PSMD11, PSMD12, PSMD13, PSMD2, PSMD3, PSMD5, PSMD6, PSMD7, PSMD8, PSME1, PSME2, PSPC1, PTBP1, PTGFRN, PTGR1, PTMA, PTMS, PTPA, PTPN1, PTPN11, PTPN23, PTPN6, PTPRC, PTPRF, PUF60, PXDN, PYCARD, PYCR1, PYGB, QSOX1, RAB10, RAB11A, RAB13, RAB14, RAB1A, RAB21, RAB2A, RAB5C, RAB7A, RAB8A, RAC1, RAC2, RACK1, RAD23A, RAD23B, RAN, RANBP17, RANBP2, RANGAP1, RAP2B, RARS1, RBM14, RBM25, RBM39, RBM42, RBM8A, RBP4, RCC1, RCC2, RCN1, RECQL, RHBDF2, RHOA, RHOG, RIC8A, RIGI, RMI1, RNF213, RNPEP, RO60, RPA1, RPIA, RPL10, RPL10A, RPL11, RPL12, RPL13, RPL14, RPL15, RPL17, RPL18, RPL21, RPL23A, RPL3, RPL30, RPL4, RPL5, RPL6, RPL7, RPL8, RPL9, RPLP0, RPN1, RPN2, RPS11, RPS13, RPS14, RPS15, RPS15A, RPS16, RPS18, RPS19, RPS2, RPS24, RPS27L, RPS3, RPS3A, RPS4X, RPS5, RPS6, RPS6KA1, RPS7, RPS8, RPS9, RPSA, RRP12, RRS1, RSL1D1, RTCB, RTL9, RTRAF, RUVBL1, RUVBL2, S100A10, S100A11, S100A16, S100B, SACM1L, SAE1, SAMHD1, SAMM50, SAR1A, SARS2, SART3, SASH1, SBDS, SBK1, SCAMP3, SCCPDH, SCFD1, SCOC, SCP2, SEC11A, SEC22B, SEC23A, SEC23B, SEC24C, SEC24D, SEC31A, SEC61A1, SEC63, SEL1L, SELENBP1, SEPTIN11, SEPTIN6, SEPTIN7, SEPTIN9, SERPINA1, SERPINB1, SERPINB6, SERPINB9, SERPINC1, SERPING1, SERPINH1, SF3A1, SF3A3, SF3B1, SF3B2, SF3B3, SF3B4, SFPQ, SFXN1, SFXN3, SGPL1, SGSH, SGTA, SHMT2, SIGLEC1, SKIL, SLC1A5, SLC25A1, SLC25A11, SLC25A12, SLC25A13, SLC25A24, SLC25A3, SLC25A4, SLC25A5, SLC28A1, SLC2A1, SLC3A2, SLC4A1, SLC6A11, SLFN5, SMARCA1, SMARCA2, SMARCA5, SMARCC1, SMC1A, SMC3, SMCHD1, SMU1, SNCA, SNCG, SND1, SNRNP200, SNRNP40, SNRPA, SNRPA1, SNRPE, SNX2, SNX3, SNX6, SOD1, SOD3, SORBS1, SPAG6, SPCS2, SPR, SPTA1, SPTAN1, SPTB, SPTBN1, SPTBN2, SPTLC1, SQOR, SRP54, SRP68, SRP72, SRPRB, SRRM1, SRRM2, SRRT, SRSF3, SSB, SSR1, SSR3, SSR4, SSRP1, ST13, STAG2, STAT1, STAT2, STAT3, STIP1, STK26, STOML2, STRAP, STT3A, STT3B, STXBP2, SUB1, SUCLG2, SUGT1, SULF1, SUN1, SUN2, SUPT16H, SUPT5H, SYK, SYNCRIP, SYNM, TAGLN2, TALDO1, TAP1, TAP2, TARDBP, TARS1, TBCD, TBL2, TBX21, TCEA1, TCP1, TES, TF, TFG, TFRC, TGFBI, TGM2, THBS1, THBS2, THRAP3, THUMPD1, TIMM44, TIMM50, TINAGL1, TKT, TLCD2, TLN1, TLN2, TM9SF2, TMCO1, TMED10, TMED2, TMED9, TMEM109, TMEM165, TMEM43, TMOD1, TMPO, TMSB10, TNC, TNPO1, TNRC18, TNS1, TNS3, TNXB, TOMM22, TOMM40, TOMM70, TOP1, TOP2A, TOP2B, TOR1AIP1, TPM1, TPM2, TPM3, TPM4, TPP2, TRA2B, TRAK2, TRAP1, TRARG1, TRIM25, TRIM28, TRIM58, TRIOBP, TRNT1, TRPM5, TSLIG3B, TSN, TTI2, TTR, TUBA1A, TUBA1B, TUBA4A, TUBB, TUBB1, TUBB2A, TUBB3, TUBG1, TUFM, TWF2, TXLNG, TYMP, U2AF2, U2SURP, UAP1, UAP1L1, UBA1, UBA2, UBA52, UBA6, UBAP2L, UBE2K, UBE2L3, UBE2N, UBE2V1, UBE4A, UBQLN4, UBR4, UEVLD, UFL1, UFSP1, UGDH, UGGT1, UGP2, ULBP1, UNC45A, UPF1, UQCRC1, UQCRC2, USO1, USP14, USP32, USP5, USP7, USP9X, VAMP2, VAPA, VAPB, VARS1, VAT1, VCP, VDAC1, VDAC2, VDAC3, VIM, VPS26A, VPS35, VPS37C, WARS1, WDFY1, WDR1, WNT3A, XPNPEP1, XPNPEP3, XPO1, XPO5, XPO7, XPOT, XRCC1, XRCC5, XRCC6, XRN2, YAP1, YARS1, YARS2, YBX1, YTHDC2, YTHDF1, YTHDF2, YWHAG, YWHAH, YWHAQ, YWHAZ, ZMPSTE24, ZNF462, ZNF572, ZNF638
Column: 13073_2018_602_MOESM7_ESM.xlsx-TN_basal_BC_pairs-Unnamed_7
Caption: as described under the “Methods” section. The approach generated large-scale proteome data and quantified **7**  Tables S5. Significantly differentially expressed proteins between breast tumors and adjacent non-cancerous tissues (n = 52 tissue pairs). (XLSX 636 kb)

Paper: PMC6276229 (part 1 of 2)
